Source: Rummagene, which extracts columns of genes from supplementary tables. Genes are given as human symbols even where the study used another organism, and not in the table's order.

Genes (5): C2, C3, C4A, C5, C6
Column: nanomaterials-12-02154.nxml--Samples_No
Caption: powders. Some properties of the powder particles used are shown in Table 1. In **Table 2**  The reinforcement ratios of composite samplesC1C2C3C4C5C6

Paper: PMC9268748
